Paper: PMC10155358 (part 2 of 2)
Source: Rummagene, which extracts columns of genes from supplementary tables. Genes are given as human symbols even where the study used another organism, and not in the table's order.

Column: 40364_2023_488_MOESM3_ESM.xlsx-PDL1high_PDL1low-Gene_Name; 40364_2023_488_MOESM4_ESM.xlsx-PDL1high_PDL1low-Gene_Name
Caption: Additional file 3: Table S2. Significant 5mC differentially methylated regions in bladder cancers, recurrent bladder cancers and PD-L1 highly expressed bladder cancers
Genes (1937): A2M A4GALT AACS ABCA7 ABCC3 ABCG1 ABLIM2 ABO ABR ACAD9 ACKR2 ACOT7 ACRBP ACSF3 ACSM6 ACTB ACTMAP ACTN2 ACTR2 ACTRT2 ACY3 ADAM12 ADAM33 ADAM8 ADAMTS13 ADAMTS20 ADAMTS4 ADAMTSL5 ADAP1 ADARB2 ADCY1 ADCY7 ADCYAP1 ADGRA1 ADGRB1 ADGRB2 ADGRG1 ADGRV1 ADISSP ADORA2B ADRA1A ADRA2A ADRA2B ADRM1 AGAP1 AGAP3 AGPAT2 AGRN AGT AHDC1 AIPL1 AJAP1 AKAP13 ALDH3A1 ALDH8A1 ALDOA ALG10 ALG10B ALOX12 ALPK3 ALPL ALPP ALX1 ALX3 AMER1 AMIGO2 AMZ1 ANAPC5 ANGPTL2 ANKLE2 ANKRD33B ANKRD34C ANKRD9 ANO1 ANO5 ANO7 ANO9 AP1M1 AP4E1 AP5B1 APLN APLP1 APRT AQP12A AQP12B ARHGAP25 ARHGAP27 ARHGAP36 ARHGAP4 ARHGAP45 ARHGAP6 ARHGAP8 ARHGEF15 ARHGEF16 ARHGEF4 ARHGEF6 ARID1B ARID3A ARK2C ARL5C ARMH4 ARRDC2 ARRDC5 ASB13 ASCC1 ASCL2 ASIC2 ASPG ASPNAT ASPRV1 ASS1 ATAD2B ATAD3B ATAD3C ATF1 ATF4 ATOH1 ATP11B ATP1B3 ATP2B3 ATP4B ATP8B1 ATP9A ATXN10 ATXN7L1 AVPR2 AZIN2 B3GALNT1 B3GALT6 B3GNT2 B3GNT4 B4GALT2 B4GALT4 BACE1 BAIAP2 BAIAP2L2 BANP BARHL1 BARHL2 BARX1 BCAN BCAR1 BCL11B BCL2L11 BCL6 BCOR BCR BDH1 BEGAIN BHLHA15 BMP8A BNC1 BNIP2 BNIP3 BNIP3L BOK BRD1 BRF1 BRF2 BRSK2 BTBD19 C11orf65 C13orf46 C19orf33 C19orf81 C1QL4 C1QTNF8 C20orf144 C2CD2 C2CD4C C2orf81 C6orf132 C8orf82 C9orf72 C9orf85 CA11 CA5A CA8 CACNA1C CACNA1E CACNA1H CACNA1I CACNA2D4 CADM2 CALCRL CALML3 CALML5 CAMSAP3 CAPN9 CAPNS1 CARD11 CARD14 CARD9 CARHSP1 CARMIL2 CARNS1 CASKIN1 CASP2 CASP5 CASP8 CASZ1 CAV2 CBARP CBX7 CBY3 CCDC102A CCDC137 CCDC152 CCDC184 CCDC185 CCDC187 CCDC188 CCDC192 CCDC24 CCDC40 CCDC42 CCDC66 CCDC74A CCDC74B CCDC87 CCL11 CCL20 CCN5 CCN6 CCND1 CCND2 CD2 CD2BP2 CD37 CD40 CD74 CD81 CD8A CD93 CD96 CDC42EP4 CDCA2 CDCA4 CDCA8 CDH15 CDH16 CDH4 CDH8 CDH9 CDIN1 CDK18 CDK20 CDK3 CDK5R1 CDKN2A CDON CDRT15L2 CDS2 CDT1 CDX2 CEACAM16 CEACAM8 CEBPA CEBPG CECR2 CEL CELA3B CELF2 CELF5 CELSR1 CEND1 CENPX CEP131 CEP135 CEP295NL CERCAM CERK CES2 CFAP100 CFAP410 CFAP418 CFAP61 CFAP74 CFAP92 CFTR CGB5 CGB8 CHAD CHADL CHMP4B CHMP6 CHODL CHRNA4 CHRNB1 CHRNB4 CHST1 CHST3 CHST8 CIB4 CIC CIDEA CILP2 CIMAP1C CIRBP CIROP CIROZ CITED4 CKB CLDN20 CLDN23 CLDN3 CLDN4 CLDN6 CLEC10A CLEC11A CLEC18A CLEC7A CLIC3 CLIC6 CLK3 CLPSL2 CLSTN1 CLXN CNGA2 CNKSR3 CNPY1 CNTLN CNTN6 CNTNAP1 COG1 COL18A1 COL1A1 COL26A1 COL5A1 COL6A2 COMP CORO6 COX4I2 COX6B2 COX7A1 COX7B2 CPAP CPLX1 CPNE2 CPNE8 CR2 CRACDL CRB2 CREBBP CRELD2 CRIP2 CRISPLD1 CRISPLD2 CRTAC1 CRYBB2 CRYBG1 CRYBG2 CSNK1E CSNK1G1 CST7 CTBP2 CTNNA1 CTR9 CTSD CTTN CUX1 CWH43 CXCL14 CXXC5 CYB561 CYB561D2 CYB5R3 CYBC1 CYCS CYP1B1 CYP26A1 CYP26B1 CYP2R1 CYP2S1 CYP2W1 CYP4F2 CYP4F22 CYRIA CYSRT1 CYTH1 CYTH2 CYTH4 DAB2IP DACT2 DBNDD1 DBX1 DCAF12L1 DCAF12L2 DCAKD DCDC2 DCLK1 DCLK3 DCN DCP1A DDA1 DDIT4 DDX10 DDX25 DDX39A DEAF1 DEDD2 DEGS2 DESI2 DFFB DGCR6L DGKD DGKQ DHRS2 DIO3 DIP2A DIP2C DIRAS1 DISP3 DKKL1 DLGAP4 DLK1 DLX1 DLX6 DMPK DMRTA2 DNAAF6 DNAJA4 DNAJB6 DNAJC15 DNAJC22 DNASE1L2 DNASE2 DNMT3L DOC2A DOCK10 DOK2 DOK4 DOK7 DOT1L DPEP1 DPF1 DPP6 DPP9 DPYSL4 DRD4 DRD5 DRGX DSN1 DTNA DUOX1 DUOXA2 DUS3L DUSP9 DYNC1H1 DYNC2I2 DZIP1 EBF2 EBLN1 EBP EBPL ECHDC3 ECPAS EDN2 EEF1A2 EFCAB3 EFNA1 EFNA2 EGFL7 EGR3 EHD2 EID3 EIF2B5 EIF3G EIF4B ELF2 ELF3 ELF4 ELFN1 ELFN2 ELMO3 ELOC EMC6 EMG1 EMX1 EMX2 EN1 EN2 ENG ENGASE ENPP6 ENTPD8 EOLA1 EOMES EPHA2 EPHA3 EPHB3 EPN1 EPPK1 ERAS ERCC6L ERVV-1 ERVV-2 ESM1 ESRP2 ESRRB ESRRG ETS1 ETV3 EVA1B EVL EVX1 EVX2 EXOC3L2 EXT1 EYA2 F11 F7 FA2H FADS2 FAM110A FAM120C FAM149A FAM153A FAM161A FAM163B FAM168B FAM171A2 FAM20C FAM217A FAM228A FAM47A FAM53A FAM78A FAM90A26 FASN FAT1 FAXC FBLN1 FBLN2 FBLN7 FBRSL1 FBXL20 FBXO17 FBXO6 FCN1 FEM1A FERMT3 FEZF2 FFAR1 FFAR4 FGD2 FGF1 FGF13 FGF16 FGF18 FGF19 FGF22 FGF3 FGFR1 FGFR3 FGFRL1 FGR FHIP2B FITM1 FKBP10 FKBP4 FKBP6 FLT1 FLT4 FMO5 FN3K FOS FOXB1 FOXD4L1 FOXF1 FOXF2 FOXG1 FOXH1 FOXK1 FOXL3 FOXO3B FOXQ1 FOXS1 FPGS FRAT1 FREY1 FRMD1 FRMD3 FRMD6 FRMPD3 FRMPD4 FRRS1L FRZB FSCN1 FSCN2 FSTL1 FTSJ1 FUOM FUT7 FUZ FXYD4 FZD1 FZD10 FZD5 FZD7 FZD9 G2E3 GAA GABRB3 GABRD GABRE GAD1 GADD45B GAL3ST2 GALK1 GALNT11 GALNT13 GALNT9 GAPVD1 GAS2 GAS2L1 GAS6 GAS7 GATA2 GATA3 GATA4 GATA5 GBP2 GBX2 GCGR GCM2 GCNT2 GDF7 GEMIN7 GET4 GFM1 GFPT2 GFRA1 GGACT GGN GGT6 GINS2 GK GLB1L GLI2 GLI4 GNAT1 GNG13 GNG7 GOLGA4 GOLGA6L7 GOT2 GP1BB GPC1 GPC4 GPIHBP1 GPR132 GPR139 GPR146 GPR157 GPR17 GPR25 GPR3 GPR35 GPR50 GPR68 GPR75 GPRC5C GPSM1 GPT GRAMD2A GRAMD2B GRAMD4 GRB10 GRID2IP GRIK3 GRIK4 GRIN2B GRIN3B GRK1 GRK2 GRK7 GRM2 GRN GSC2 GSE1 GSG1L GSTM5 GTF2I GYS1 GZMM H1-0 H1-4 H1-7 H1-8 H2BC13 H4C3 HACD3 HAGH HAPSTR1 HAS1 HAS3 HCAR1 HCAR3 HDAC11 HDIP1 HECW1 HELZ2 HEXIM1 HGFAC HHEX HHLA1 HIC1 HIF1AN HILPDA HIP1 HIVEP3 HK3 HLA-E HLCS HMX1 HMX2 HNF1A HOMER2 HOMER3 HOXA1 HOXA10 HOXA5 HOXA9 HOXB1 HOXB13 HOXB5 HOXB9 HOXC11 HOXC4 HOXC5 HOXD3 HOXD4 HOXD9 HSD3B7 HSF5 HSP90AA1 HSPA6 HSPB9 HTRA3 HYLS1 IBTK ICAM3 IDS IDUA IFFO2 IFITM10 IFITM5 IGF2BP1 IGF2BP3 IGFALS IL15RA IL17C IL17D IL17REL IL34 IMPA2 INHBA INPP5A INPP5D INSL3 INSR INSYN1 IPO5 IPO7 IPO8 IQCJ IQSEC1 IRAG1 IREB2 IRF4 IRS1 IRX1 IRX2 IRX3 IRX4 IRX5 ISM2 ISOC2 ISYNA1 ITGA4 ITGA6 ITGAX ITGB2 ITIH5 ITIH6 ITPKB IZUMO2 IZUMO3 JAG2 JAM3 JMJD1C JMY JOSD2 JPH3 KANK4 KAT2B KAZN KCNAB2 KCNB1 KCNC1 KCNF1 KCNG2 KCNH2 KCNIP3 KCNJ12 KCNJ18 KCNN1 KCNN3 KCNN4 KCNQ1 KCNT1 KCP KCTD17 KCTD20 KDM4B KDM6A KEAP1 KHDC1 KIAA0930 KIAA1671 KIF19 KIF1A KIF22 KIF26A KIF26B KIF3C KIFC3 KLF16 KLF2 KLF4 KLF6 KLHDC4 KLHDC7A KLHL13 KLHL21 KLHL26 KLHL30 KLHL31 KLHL35 KLK6 KLRF1 KNDC1 KPNA7 KRT17 KRT19 KRTAP10-2 KRTAP5-11 KRTAP5-5 KRTAP5-7 KSR2 KYNU L1CAM L1TD1 LAMA2 LAMA5 LAMP3 LAPTM4A LARP1 LBH LBR LBX1 LBX2 LCK LCN1 LCN10 LCNL1 LCOR LDB3 LDHB LDLRAD4 LDLRAP1 LEFTY1 LEP LFNG LGALS3BP LGI2 LHPP LHX8 LHX9 LIMA1 LIN9 LINGO1 LINGO2 LINGO3 LIPC LLGL2 LMF2 LMOD3 LMTK1 LMX1A LMX1B LOC102724594 LOC102724652 LPAR2 LPCAT1 LPCAT3 LRATD1 LRFN3 LRG1 LRIT1 LRMDA LRP5 LRRC14B LRRC24 LRRC30 LRRC32 LRRC4C LRRC71 LRRK1 LRRN2 LSAMP LSM11 LTBP2 LTBP4 LTBR LTC4S LTK LTO1 LUZP1 LY6K LY6L LYG1 LYPD3 LZTS3 MAD1L1 MAD2L2 MAF MAFB MAGEA10 MAGED1 MAGEE1 MAIP1 MAL MAMDC4 MAMSTR MAP1LC3B MAP2K1 MAP2K2 MAP3K2 MAP3K6 MAP7D3 MAPK11 MAPK9 MARCHF1 MARCHF2 MATN2 MAU2 MBL2 MBOAT1 MCF2 MCF2L MCIDAS MCRIP1 MCRIP2 MCRS1 MCUR1 MDGA1 MED16 MED28 MED7 MEF2A MEF2B MEIS2 MELTF MEOX1 MESP2 MEST METRNL METTL16 MEX3A MEX3B MFSD2B MGAT1 MGAT4D MGST2 MICAL3 MICALL2 MIDN MIER2 MINAR1 MISP3 MLC1 MMD MMGT1 MMP17 MMP21 MMP23B MMP8 MMUT MOB2 MOB3A MOB3C MOB4 MOCS3 MORN1 MOS MOV10L1 MPC1 MPDZ MPHOSPH6 MPPED1 MPZL1 MREG MRGBP MRGPRE MROH5 MRPL23 MRPL28 MRPL36 MRPS23 MRTFA MSANTD1 MSH6 MSI1 MSLN MST1R MSX1 MTERF1 MTERF4 MTMR2 MTMR9 MTSS2 MUC5AC MUC5B MXD3 MXD4 MYADM MYBBP1A MYCL MYEOV MYF5 MYL5 MYLK MYO16 MYO1C MYO1F MYO7A MYOD1 MYOZ3 MYRIP N4BP1 N4BP3 NAA30 NAA60 NACC2 NAP1L3 NBEA NBPF20 NBPF3 NCCRP1 NCOR2 NCR2 NCS1 NDNF NDRG1 NDUFA11 NDUFS7 NEIL1 NEUROD1 NEUROG2 NFAM1 NFATC1 NFE2L3 NFIC NFIL3 NGEF NHLH2 NHLRC4 NHS NHSL3 NICOL1 NIPA2 NKAIN3 NKD1 NKPD1 NKX1-1 NKX2-2 NKX2-5 NKX2-8 NKX6-1 NKX6-2 NLGN2 NME1-NME2 NME3 NNAT NOBOX NOC4L NOL4L NOM1 NOSIP NPEPL1 NPHS1 NPIPA7 NPIPB15 NPM2 NPR2 NPR3 NPTX2 NR0B1 NR2E1 NR2F2 NR5A1 NRARP NRG1 NRN1 NRROS NRSN2 NRTN NRXN3 NSMF NSUN5 NT5E NUDT8 NUFIP2 NUP210 NUP35 NUTM2G NXN NXPH1 NXPH3 OAF OAT OBP2B OBSCN OBSL1 OCA2 ODF2 OLFM1 OLIG3 ONECUT1 ONECUT2 OPA3 OPALIN OPHN1 OR1F1 OR2V2 OR4C6 OR52B2 OR52M1 OR6C3 OR6S1 OR9K2 OSBP2 OSBPL2 OSBPL5 OSGIN1 OSGIN2 OSM OSR1 OTOF OTOS OTP OTUB1 OVOL2 P2RX1 P2RX4 P2RY6 PABPC1 PALLD PALM2AKAP2 PALM3 PAQR4 PARP1 PARP11 PAX2 PAX6 PAX7 PAX9 PAXX PCBP3 PCDH17 PCDH19 PCDH8 PCDHA1 PCDHA13 PCDHA3 PCDHA6 PCDHA9 PCDHB10 PCDHB13 PCDHB14 PCDHB15 PCDHB16 PCDHB4 PCDHB6 PCDHB9 PCDHGA10 PCDHGA12 PCDHGA3 PCDHGB1 PCDHGC5 PCK2 PCSK1 PCSK1N PCSK2 PCSK6 PCSK9 PDCD11 PDE1C PDE6B PDGFA PDIA6 PDLIM2 PDLIM4 PDPK1 PDPR PDX1 PEAK3 PEAR1 PEG3 PEMT PEPD PERM1 PEX10 PEX11A PEX5L PEX6 PFKL PGBD5 PHF21B PHF24 PHOSPHO1 PHOX2B PHTF2 PHYHD1 PHYHIP PHYHIPL PICK1 PIEZO1 PIF1 PIGBOS1 PIGL PIK3R2 PIMREG PIP5K1C PIP5KL1 PISD PITPNM3 PITX2 PITX3 PIWIL1 PKD1L2 PKDREJ PKN2 PKNOX2 PKP1 PKP3 PLA2G2F PLAAT5 PLBD1 PLCD3 PLCH2 PLEC PLEK2 PLEKHG5 PLEKHH3 PLG PLK1 PLP2 PLPP7 PLPPR3 PLXNB2 PLXNC1 PMEPA1 PNMA1 PNMA8B PNPLA1 PNPLA3 PNPT1 PODXL POLR3E POM121L2 POMC POU2AF3 POU3F3 POU3F4 POU4F2 POU4F3 PPDPF PPFIA1 PPIE PPIF PPL PPP1R15A PPP1R27 PPP4R3C PPP6R3 PRAC1 PRDM12 PRDM13 PRDM16 PRDM2 PRDM8 PRKAB1 PRKAG2 PRKAR1B PRLHR PROCA1 PROM2 PRR20G PRR22 PRR23C PRR32 PRR35 PRR5-ARHGAP8 PRRX1 PRSS27 PRSS3 PRSS35 PRSS50 PRSS8 PRXL2C PSD PSD2 PSPN PSTPIP1 PTCH1 PTF1A PTGER1 PTGER3 PTGR1 PTGR3 PTH1R PTK6 PTMA PTPN1 PTPN6 PTPRJ PTPRT PTPRU PTPRZ1 PTTG1IP PUS1 PWWP2B PWWP3A PXDN PXDNL PYCARD PYGL QPRT QRFP QRICH2 RAB11FIP4 RAB12 RAB14 RAB26 RAB3IP RAB40C RAB4A RAB8A RABGAP1L RALGDS RAP1GAP RAP2B RAPGEF1 RAPGEFL1 RASA3 RASAL2 RASGEF1A RASGEF1C RASIP1 RASSF1 RB1 RBBP8NL RBFOX1 RBFOX3 RBL2 RBM12 RBM24 RBM38 RBM4B RBMX RD3 RDH12 RDX REC8 REG1A RELT REV1 RFLNA RFPL4B RFX2 RGMA RGPD5 RGS10 RGS11 RGS12 RGS14 RGS20 RGS22 RGS3 RGS9BP RGSL1 RHBDL1 RHPN2 RILPL1 RIMBP2 RIMS2 RIN2 RIN3 RINL RIPPLY3 RNF122 RNF130 RNF166 RNF207 RNF208 RNF222 RNF223 RNF4 ROM1 ROR2 RPL26 RPL35A RPL36 RPL9 RPS10-NUDT3 RPS15 RPS21 RPS24 RPS3 RPS6KA3 RPTN RPUSD1 RSPH9 RTF1 RTL10 RTN4 RUNDC3A RUNX2 RUSC2 RXRA RYR1 RYR2 S100A13 S1PR3 S1PR5 SACK1A SACK1C SACK1E SACK1G SALL1 SALL3 SAMD11 SAMD5 SAMM50 SAPCD2 SARDH SARM1 SBF1 SBNO2 SC5D SCAMP1 SCAMP4 SCARA5 SCARB1 SCARF2 SCML4 SCNN1G SCO1 SCRG1 SCRN1 SCRN3 SCX SDC3 SEC14L1 SEC16A SEL1L3 SELENOK SELENOO SEMA3E SEMA6B SEMA6C SEPTIN9 SERPINB8 SERTAD4 SET SETBP1 SFMBT1 SFMBT2 SFN SGCD SGK2 SGPP1 SH2D3C SH2D5 SH3BP1 SH3BP2 SH3BP4 SH3GL1 SH3PXD2A SH3TC1 SHANK1 SHANK2 SHANK3 SHC4 SHD SHF SHH SHISAL2B SHOX2 SHPK SIGIRR SIGLEC15 SIL1 SIM1 SIM2 SIPA1 SIVA1 SIX1 SIX2 SIX6 SKI SKIC8 SKOR1 SKOR2 SLC15A1 SLC15A2 SLC16A8 SLC17A9 SLC19A1 SLC22A12 SLC22A16 SLC22A31 SLC25A10 SLC25A2 SLC25A29 SLC25A37 SLC25A39 SLC27A5 SLC29A1 SLC29A4 SLC2A6 SLC2A7 SLC32A1 SLC34A3 SLC35D4 SLC35G4 SLC37A3 SLC44A2 SLC45A1 SLC45A4 SLC46A3 SLC60A2 SLC66A1 SLC66A3 SLC68A1 SLC6A18 SLC6A19 SLC7A10 SLC7A3 SLC7A4 SLC7A5 SLC7A7 SLC7A9 SLC8A2 SLC9A1 SLC9A3 SLCO4C1 SLCO5A1 SLF2 SLIT3 SLITRK2 SMAD6 SMAP1 SMARCA4 SMARCC1 SMARCC2 SMG6 SMIM19 SMIM22 SMIM24 SMIM45 SMIM5 SMOC2 SMPX SMS SMUG1 SMYD3 SNAI1 SNAI3 SNCG SNED1 SNORC SOCS1 SOCS3 SOHLH1 SORBS2 SORBS3 SORCS2 SORCS3 SOX1 SOX11 SOX17 SOX3 SOX6 SOX8 SOX9 SP1 SP5 SP8 SPACA4 SPATA18 SPATA2L SPATS1 SPHK2 SPNS2 SPOCK3 SPON1 SPRED2 SPRYD7 SPSB3 SPSB4 SPTBN2 SRC SRRM4 SRSF2 SSBP3 SSH3 SSR4 SSTR5 ST14 ST3GAL4 ST8SIA1 ST8SIA4 ST8SIA5 STK17A STK24 STK31 STK32C STOML1 STOML3 STOX1 STOX2 STXBP2 SULT2A1 SUMO3 SUN1 SYN3 SYNDIG1 SYNJ2 SYT16 SYT7 SYT8 SYTL1 SYTL3 TACC2 TACC3 TAF8 TAFA2 TAFA5 TALDO1 TAMALIN TAS1R2 TAS1R3 TAS2R1 TASP1 TAX1BP3 TBATA TBC1D16 TBCD TBKBP1 TBX1 TBX20 TBX3 TBX4 TBX5 TBXT TCEAL5 TCERG1L TCF20 TCF21 TCF24 TCF3 TCF7L1 TCP10L TDRP TEDC1 TENT5A TENT5B TERB2 TERT TESMIN TET1 TET3 TEX13A TEX14 TEX19 TEX29 TEX44 TFAP2A TFAP2B TFF3 TGFB3 TGOLN2 THBS1 THEM6 THNSL2 TIAM1 TICAM1 TIMM21 TIMM29 TINCR TJAP1 TJP2 TK1 TLCD3B TLE2 TLE5 TLR4 TM7SF3 TMC1 TMC3 TMEFF2 TMEM106B TMEM117 TMEM120A TMEM130 TMEM131L TMEM132C TMEM132E TMEM134 TMEM135 TMEM150B TMEM151B TMEM154 TMEM161A TMEM171 TMEM176B TMEM184A TMEM184B TMEM201 TMEM204 TMEM225B TMEM240 TMEM242 TMEM250 TMEM255A TMEM255B TMEM260 TMEM39B TMEM40 TMEM52 TMEM88 TMEM91 TMPRSS12 TMSB4Y TNFAIP2 TNFRSF18 TNFRSF19 TNFRSF25 TNFRSF4 TNFRSF6B TNFSF9 TNIP2 TNK1 TNNI2 TNNT3 TNRC6C TNS2 TNS3 TOLLIP TONSL TOR4A TP53AIP1 TP53TG3 TP53TG3D TP73 TPBG TPCN2 TPO TPP1 TPPP TPRN TPSAB1 TPSG1 TRABD TRABD2B TRAF7 TRAPPC10 TREX2 TRIM29 TRIM43B TRIM49B TRIM51 TRIM72 TRIP10 TRMT61A TRMU TRNT1 TRPA1 TRPM4 TRPM5 TRPV4 TSHZ3 TSN TSNARE1 TSNAXIP1 TSPAN4 TSPAN7 TSPO TSPYL6 TSR3 TSSC4 TSSK6 TTBK1 TTC34 TTC39B TTC6 TTLL10 TTLL12 TTLL8 TTYH3 TUBA3D TUBG2 TUBGCP3 TULP1 TWIST2 UBAC1 UBE2G1 UBE2H UBE2I UBE2K UBE2V1 UBE2V2 UBE3A UBE3C UBOX5 UBXN7 UFSP2 UHRF1 ULBP3 UNC5D UNCX UNKL UPF1 USH1C USP2 USP26 USP27X USP36 USP51 UTF1 UTS2R VAV2 VAX1 VAX2 VGLL2 VIPR2 VOPP1 VPS37B VWA1 VWA2 VWC2 WAPL WDR11 WDR45 WDR45B WDR55 WDR72 WDR91 WFIKKN1 WFS1 WHRN WIPF3 WIZ WNK2 WNT10A WNT11 WNT7A WNT7B WNT9A WTIP XKR8 XKR9 XRCC3 XXYLT1 YPEL1 ZBTB17 ZBTB43 ZBTB46 ZBTB7A ZBTB7C ZC3H12B ZC3H12D ZCCHC2 ZCCHC8 ZDHHC11 ZDHHC11B ZDHHC16 ZDHHC19 ZDHHC4 ZFHX3 ZFP41 ZFP64 ZFPM1 ZFR2 ZFTA ZFYVE21 ZHX2 ZIC1 ZIC2 ZIC3 ZMIZ1 ZMYM1 ZMYND15 ZNF14 ZNF184 ZNF232 ZNF281 ZNF318 ZNF32 ZNF354C ZNF423 ZNF444 ZNF469 ZNF486 ZNF496 ZNF517 ZNF557 ZNF565 ZNF570 ZNF696 ZNF716 ZNF750 ZNF75D ZNF778 ZNF784 ZNF80 ZNF808 ZNF90 ZNF99 ZNRF4 ZRSR2 ZSCAN10 ZYG11A

Column: 40364_2023_488_MOESM4_ESM.xlsx-BladderCancer_VS_paracancerous-Gene_Name
Caption: enriched in nervous system development, regulation of the FGFR signaling pathway, positive regulation of IL-1**3**  Additional file 4: Table S3. Significant 5hmC differentially methylated regions in bladder cancers, recurrent bladder cancers and PD-L1 highly expressed bladder cancers
Genes (610): ABCA7 ABI3BP ACER1 ACTG1 ACTL7B ACVR2B ADCY9 ADGRA1 ADGRG2 ADGRV1 ADRA2C ADSS1 AFG3L2 AGO2 AGPAT3 AGR3 AIFM1 AKAP4 AKR1E2 ALCAM ALG10B ALPL AMZ1 ANGEL2 ANP32A ANP32B ANP32E ANXA2R AP1S1 APCDD1 APRT ARAP3 ARC ARHGAP22 ARHGAP40 ARHGEF19 ARHGEF6 ARPC2 ASB6 ASCL2 ATN1 ATP11C ATP5MC3 ATP8B3 AVP B3GAT1 B3GNT6 BCL11B BCL2L14 BCOR BCORL1 BEAN1 BIRC6 BNC2 BTBD2 C13orf46 C17orf75 C1GALT1C1L C3orf80 C6orf132 CA10 CACNA1H CACNA2D3 CAMK2N2 CAMP CANT1 CCDC187 CCDC66 CCDC81 CCL17 CCL25 CCNQ CCSER2 CDC123 CDC42EP4 CDCA2 CDCA7 CDH1 CDHR1 CDK16 CDX2 CEBPA CECR2 CEP128 CERCAM CHAF1A CHD8 CIC CNOT2 CNTNAP1 COL12A1 COL4A1 CORO1C CPLX1 CRISPLD2 CRLF3 CRMP1 CSMD3 CTBP1 CTNNA2 CWH43 CYP1B1 CYP2E1 DCAKD DDI2 DDX5 DEAF1 DEMA1 DENND4A DGKH DHRS4L2 DHX35 DNAJC15 DOK4 DRC11L DUSP6 DUSP9 DVL3 E2F3 EAF2 ECHDC3 EFCAB10 EGFL7 EIF1AX EIF2B5 ELAVL2 ELAVL3 EMX1 EN1 ENGASE EPHA2 EPHB3 ERBB4 ERCC6 ERGIC3 ERLIN1 ESRRG EVA1C EXOC2 EXOC3L4 F11 FAM107B FAM149A FAM20C FAM53A FAM86B2 FBLL1 FBRSL1 FBXO25 FEN1 FGF1 FGF18 FGF3 FGFR3 FGFRL1 FHL1 FIGNL1 FIS1 FLNB FNTA FOXB1 FOXB2 FOXD4L1 FOXE1 FOXL1 FOXL3 FOXO1 FOXO4 FSCB FSCN1 FSCN2 FTH1 FUNDC1 FUOM FXYD4 FXYD5 FZD2 FZD5 FZD7 GABPB2 GABRA3 GABRD GAREM2 GATA2 GATA5 GATAD2B GDA GFOD1 GFRA1 GGA1 GLIS3 GLYATL2 GNG2 GON4L GP1BB GPC6 GPR146 GPR153 GPR157 GPR50 GPR68 GRIFIN GRIK3 GRM2 GRM6 GRSF1 GSR GSTM5 GTF2E2 GTF2IRD2B GTF3C2 GTPBP1 HAS1 HDAC2 HES3 HEXIM1 HHEX HHIP HIC1 HIC2 HIVEP3 HLA-A HLA-DQB1 HMX3 HNF1B HOMER1 HOXB8 HOXC12 HOXD13 HRH3 HSD17B10 IDS IER2 IFT38 IGDCC3 IGF1R IGF2BP1 IGHMBP2 IGSF22 IMPA2 INO80D INPP5A IPO5 IQCK IRF4 IRS2 IRX1 IRX3 ISM2 ISOC2 IST1 ITGAE JRKL KANK3 KCNG2 KCNIP2 KCNJ12 KCNJ18 KCNMB4 KDM6A KIF2C KLC1 KLF4 KLF9 KLHDC4 KLHDC9 KLHL14 KMT2A KRABD2 KRABD4 KRT17 LAGE3 LAMA5 LAMP2 LAP3 LCN12 LHFPL1 LHX6 LMF1 LMO4 LMTK1 LMTK3 LOC728743 LOXL4 LRAT LRFN2 LRRC4C LRTM2 LTBP4 LY6K LY6L MAD1L1 MADCAM1 MADD MAGEA10 MAN1A1 MAN2B1 MAP2K4 MAPDA MAPK14 MAPK8IP3 MARK4 MATK MBOAT1 MCF2L MDN1 MEF2D MEGF9 MFSD2A MICALL2 MIGA2 MLKL MMD2 MMP23B MRPS25 MSH6 MSL1 MT1E MTSS2 MUC12 MUS81 MYC MYLIP NANS NCK2 NCS1 NF2 NFATC1 NFIX NFYA NHS NIPAL1 NKPD1 NKX1-1 NKX2-8 NLGN3 NR5A1 NREP NSUN4 NTHL1 NTRK2 NUDT16L1 NXT1 OLFM1 OLFM3 ONECUT2 OXA1L P2RX4 PABPC4 PABPC5 PAH PANX2 PARS2 PAX9 PCDH1 PCDH19 PCDHA1 PCDHA3 PCDHB15 PCDHB6 PCF11 PCM1 PDE4A PDGFA PDHA1 PDK3 PDLIM4 PER1 PERCC1 PEX39 PFN2 PGAP2 PGBDF PHETA1 PHF13 PHTF2 PIK3R1 PIK3R4 PKP3 PLAGL1 PLCD1 PLCH2 PLD4 PLEKHG6 PLG PLPP4 PLXND1 PMAIP1 PNPLA7 PODNL1 POLR2E POLR2I POLR3H POU3F3 POU3F4 POU4F1 POU4F2 PPIC PPM1G PPP1R3A PPP4R3C PRAF2 PRNP PRR13 PRR36 PRRX1 PRSS22 PRUNE2 PSD PSD4 PSMB1 PTCHD1 PTK6 PTMA PTPN1 PTPN2 PTPRG QRICH2 RAB19 RABGEF1 RAD51D RALYL RAPGEF2 RAVER1 RBFOX3 RBMXL2 RCBTB2 RCN1 RDX RELL1 RET RGS14 RHBDF2 RIPK2 RND1 RNF207 RNF208 RNF212 RNF24 RP2 RPL27 RPL37 RPRD2 RPRM RPS10-NUDT3 RPS13 RPS21 RPS27 RPS6KA3 RRP36 SARM1 SAYSD1 SCAMP4 SCML4 SELENON SEMA5A SEMA6B SEPHS1 SEPTIN9 SETD9 SGF29 SH3GL1 SH3TC1 SHANK2 SHANK3 SHH SHISA2 SIRAL2 SIRT5 SLC12A4 SLC13A2 SLC16A7 SLC25A29 SLC25A42 SLC27A5 SLC2A10 SLC34A3 SLC35D4 SLC4A3 SLC5A5 SLC66A2 SLC6A18 SLC6A19 SLCO4A1 SLF2 SMAD6 SMG1 SMIM24 SMIM32 SNRPE SNRPN SOX1 SOX14 SOX5 SOX8 SP4 SPAG6 SPEF2 SPHK2 SPMIP6 SRD5A1 SRRT SRSF2 SSR1 ST6GAL1 STK32C STMP1 STOM STOML3 STRN4 SULF1 SULF2 SUN1 SUN5 SYT7 TAB1 TAB2 TASOR TBC1D9B TBL1Y TBX1 TBX4 TCF21 TEF TENM3 TGFB1I1 TGIF1 TICAM1 TIMM44 TJP2 TLCD3A TM2D2 TMEM170B TMEM191B TMSB4Y TOMM40 TOR4A TP73 TPD52L2 TRA2B TRAM1L1 TRAPPC3 TRIM51 TRIM8 TSHZ2 TSPAN16 TSPEAR TSPO TTBK2 TTLL8 TUBA1C TUBGCP6 U2AF2 UBAC1 UBOX5 ULBP1 UNC45A USF2 USH1C USP37 USP48 USP8 USP9X VAPA VAT1L VAX2 VCF2 VGLL2 VN1R1 VPS13C WFS1 WNT10A WWTR1 XIRP2 XPNPEP3 XTBD1 ZBED4 ZBTB11 ZBTB16 ZC3H12B ZC3H15 ZC4H2 ZCCHC8 ZFAND6 ZFP41 ZHX3 ZNF165 ZNF248 ZNF250 ZNF263 ZNF331 ZNF354C ZNF362 ZNF384 ZNF385A ZNF444 ZNF536 ZNF544 ZNF557 ZNF564 ZNF57 ZNF575 ZNF576 ZNF703 ZNF716 ZNF735 ZNF746 ZNF768 ZRSR2 ZSWIM2

Column: 40364_2023_488_MOESM4_ESM.xlsx-Recurrent_VS_primary-Gene_Name
Genes (618): ABCC9 ABO ACOT2 ACSM6 ACTR3B ACTR3C ADAMTS2 ADGRA1 ADGRL1 ADGRL2 AFF2 AGR3 AGRN AHSA1 AK4 ALDH3A2 ALG1 ALKBH5 ALPP ALX1 ALX3 AMD1 ANKRD2 ANKRD26 ANKRD30BL ANKRD53 ANO3 ANO8 AP4M1 APLN ARHGAP21 ARHGAP42 ARL3 ARL5C ARL6IP6 ARMH4 ARSI ASB6 ASB9 ASPDH ASPSCR1 ATAD3C ATP1B3 ATRN AVP AVPR2 B3GAT1 B4GALNT4 BAIAP2 BARX2 BCL11B BCL2 BCOR BHLHA9 BNC2 BNIP3L BRF1 BSG BUB3 BUD13 C10orf143 C11orf96 C14orf39 C19orf81 C22orf23 C2CD2 C4orf33 CA5A CACNA1E CACNG5 CALCA CALHM2 CAPNS1 CARD11 CBLL2 CBX7 CBX8 CCDC154 CCDC171 CCDC187 CCDC50 CCDC57 CCDC85B CCDC90B CCND1 CCNH CCT8L2 CDC42EP4 CDH11 CDH23 CDK14 CDKN2A CEBPA CERCAM CFAP126 CFAP144 CFAP46 CFAP65 CFAP74 CGA CHAC1 CHEK1 CHLSN CHST7 CIRBP CITED4 CKS2 CLDN15 CLDN20 CLEC2L CNOT2 CNPY1 COG1 COIL COL22A1 COL23A1 COPRS COX7A1 CPT1A CRB3 CT47B1 CTDP1 CTNNA2 CTSB CUX1 CYFIP1 CYP19A1 CYP27B1 CYP46A1 DBF4 DCAF12L1 DCC DDB2 DDX51 DERPC DHPS DIP2C DIPK2A DKK3 DLGAP1 DLGAP4 DNAJB6 DOK2 DOLPP1 DPP6 DPY19L2 DRD4 DUSP26 DUSP9 DYNC2I1 DYRK1B E4F1 EBF2 EDF1 EFNA2 EFNB1 EFR3B EIF4A2 EIF4B EIF4E EIPR1 ELF4 ELFN1 ELMO1 ELN ELP5 EMD EN1 ENGASE EP400 EPHA10 ERG ERICH4 EXD3 EZHIP FABP6 FADS6 FAM168B FAM171A1 FAM185A FAM47A FBLIM1 FBLL1 FBP2 FBXO16 FCGRT FCHO1 FEZF1 FGF1 FGF12 FGF18 FGF8 FGR FMN2 FOS FOXD1 FOXO1 FRG2B FRMD1 FRMD4A FRMPD1 FRMPD3 FXYD4 GABPB2 GADD45B GALNT9 GATA2 GATA5 GCLM GDA GDF1 GDNF GFM1 GFRA1 GIGYF1 GIMAP8 GJA3 GLB1L GLIS1 GLRX GNAI1 GNAS GNG13 GOLGA3 GOLGA8H GP1BB GPR146 GPR153 GPR68 GPRC5B GRAMD2B GRB10 GRHL2 GRIN2B GRIN2C GRK7 GRM4 GRM6 GSPT2 H2AC16 H3C8 HBZ HERC3 HIRIP3 HMGCS2 HMGN2 HMGN4 HOXA2 HOXA7 HOXB6 HOXD12 HPSE2 HRH3 HRNR HSD17B10 HSF5 HSPD1 HTR2C HUS1 ID4 IFFO1 IFFO2 IFITM1 IFNGR2 IFT54 IGSF9B IKZF1 IL1RAPL1 ING1 INSL3 INSYN1 IPO8 IQSEC1 IRAK2 IRF1 IRS1 IRS2 IRX5 IST1 ISYNA1 ITGA2 JADE3 KBTBD2 KCNH3 KCNJ18 KCNMB4 KCNS3 KCNV2 KIF16B KIF22 KIF26A KLF10 KLK4 KRABD3 KRT19 KRT6B KRT78 KRT81 LAMP5 LBHD2 LDLRAD4 LEFTY2 LEMD3 LGSN LHX3 LMBR1 LOC102724594 LRIT1 LRP4 LRRC30 LRRN4CL LTBP4 LYPLA1 MADD MAF MAFA MAFB MAGEA10 MAL MAN1B1 MANEA MAP1LC3B2 MATN4 MBD3 MBOAT2 MDH2 MDN1 MEA1 MEGF9 MESP2 MEST METRN METTL2A MFAP1 MFSD11 MFSD6 MFSD8 MIDN MINDY3 MISP MMD2 MMP17 MMP2 MPHOSPH6 MRPL22 MSH6 MTCL1 MTX2 MUC5B MXD3 MYEOV MYOD1 MYORG NAALADL1 NAB1 NAP1L3 NATD1 NCKIPSD NCOR2 NDUFAF8 NEFH NEXMIF NFATC1 NHS NKPD1 NKX2-2 NMUR2 NPR1 NPTX1 NPTX2 NR2F1 NR4A1 NRARP NRN1 NRXN1 NSD2 NSUN4 OBP2A OFD1 OGFOD2 OLFM1 OLIG2 OLIG3 OPCML ORC4 OS9 OST4 OTP OXR1 P2RX4 PABPC5 PALM PARP11 PCDH11X PCDH15 PCDH17 PCDH8 PCDHB10 PCDHB12 PDE1A PDF PDGFRA PDZK1 PFN2 PHF21B PHTF2 PIK3C2A PITX2 PIWIL1 PLEKHB2 PLEKHG4B PLEKHH3 PNMA3 PNMA6F POLR1E POTEG POU3F3 PPDPF PPFIA1 PPP1R14B PPP1R1C PPP1R3A PRAF2 PRDM1 PRKAG2 PRKAR1A PRKCZ PRNP PRR18 PRR32 PRRC1 PRSS22 PSCA PSMB1 PTAR1 PTGDR PTGER2 PTGER3 PTPN2 PTPRG PYDC2 QPRT RABGEF1 RALGAPA2 RBBP8NL RBFOX1 RBMS3 RELA REXO1 RGS10 RGS3 RHBDD1 RNF128 RNF130 RNF223 RNF24 RNF6 RPA1 RPAP2 RPL15 RPL39L RPS10-NUDT3 RPS21 RPS5 RTL4 RTL5 RTN4R RXRA S1PR1 SACK1A SACK1B SAMD11 SCAMP4 SDHAF4 SEC11A SEH1L SEMA3D SEMA6B SENP3 SEPTIN11 SEPTIN14 SERPINA11 SFI1 SFMBT2 SFRP5 SFT2D2 SFXN5 SH3BP5 SH3GL2 SH3KBP1 SH3PXD2A SHB SHC2 SHH SIM1 SKAP1 SLC12A9 SLC15A4 SLC16A8 SLC19A1 SLC25A29 SLC25A42 SLC68A1 SLC6A19 SMIM43 SMOC2 SNORC SOCS1 SOX1 SP7 SPI1 SPICE1 SRP72 SRPK2 SRSF2 SSH3 SSTR5 STMND1 STRN4 SUFU SUN1 SUPT3H SWI5 SYNDIG1 TACC2 TBC1D16 TBC1D24 TBC1D30 TBC1D9 TBL1X TBL1Y TBXT TCAF1 TCEA1 TCEAL5 TEAD2 TELO2 TEX101 TEX13C TEX29 THEM6 TLE1 TLX1 TLX3 TMCO4 TMED7 TMEM101 TMEM117 TMEM131 TMEM132B TMEM132C TMEM203 TMEM245 TMEM88 TMSB15A TNFAIP2 TNFRSF19 TNR TOB1 TOMM6 TP53I13 TPD52L2 TPSD1 TRABD TRAF6 TRAPPC10 TRAPPC2 TRIM49B TRIM58 TRMU TSNARE1 TSPAN13 TTC34 TUBA1C TUBG1 TWIST1 UBASH3B UBE2K UBE2T UBR5 UBXN6 UMODL1 UNCX UQCC4 VASP VENTX VEZT VIP VIPR2 VPS26C VPS4A WDR18 WDR45 WDR97 WNT3 WNT3A WNT6 WNT7B XPNPEP3 ZBTB8A ZCCHC8 ZFP1 ZFYVE28 ZIC1 ZIC2 ZNF273 ZNF286A ZNF384 ZNF467 ZNF517 ZNF578 ZNF616 ZNF716 ZNF746 ZNF786 ZNG1E ZNRF4 ZRSR2
